Paper: PMC4655790
Gene lists read by software from the paper's tables and supplementary files (Rummagene). Names were converted to human gene symbols, whatever the organism studied; row order is not kept.

Column: sfv081.nxml--Mutated_gene_protein
Genes (5): CLDN16, CLDN19, EGF, SLC12A3, TRPM6
